Paper: PMC4244971
Source: Rummagene, which extracts columns of genes from supplementary tables. Genes are given as human symbols even where the study used another organism, and not in the table's order.

Column: BMRI2014-362024.pdf-3-Genes; BMRI2014-362024.nxml--Genes
Caption: with the StepOnePlus Real Time PCR System (Applied Biosystems). The primers are shown in **Table 1**  Primer sequencesGAPDHTNF-αIL-1IL-6HGFMCP-1MIP-1α
Genes (5): CCL2, GAPDH, HGF, IL1B, IL6
